Paper: PMC10171113
Gene lists read by software from the paper's tables and supplementary files (Rummagene). Names were converted to human gene symbols, whatever the organism studied; row order is not kept.

Column: crc-22-0520-s03.xlsx-DM_prom_Methylated_Carcinoma-symbol
Caption: enrichment in ECM-related genes among those significantly hypomethylated in S/U samples (Supplementary Fig. S11; **Supplementary Table S3**)  List of differentially methylated gene promoters (paired analysis of 5 selected tumors)  Click here for additional data file
Genes (23): ADGRE1, C4orf50, CEACAM3, CRYZL1, ECRG4, EMILIN1, FCRLA, IRAG1, KRTAP4-1, LILRA2, LRCOL1, LTBP3, MFAP4, MIDEAS, MUC16, PDGFRB, PI15, PICALM, RBP2, SEC16B, SLC43A3, TEK, ZNF418

Column: crc-22-0520-s03.xlsx-DM_prom_Methylated_Sarcoma-Unnamed_3
Genes (54): ABCB1, ADAM28, ADAMTS18, AGMO, AMPD1, ARHGEF35, ASCC1, C10orf120, C19orf33, C1QTNF7, C1orf116, CARD6, CD4, CNEP1R1, CNGA2, CSPG5, DSPP, EPSTI1, ETFBKMT, FURIN, GJA8, GPER1, GSDMC, HPN, IL20RA, ITFG1, KLHL1, LDB2, LGALS8, LHFPL7, LMO3, LTBR, MMP10, OR10S1, OR8D4, PRC1, PXYLP1, REM2, RTP4, SACK1E, SLC17A9, ST6GALNAC1, STX19, TAS2R9, TCIM, TMEM140, TMEM190, TOGARAM2, UBE2L5, UPK1B, VWA1, VWA3A, WDR41, ZBED2

Column: crc-22-0520-s01.xlsx-CRG_curated_gene_list-Supplementary_Table_1_Curated_list_of_chromatin_remodeling_genes
Caption: analysis, because chromatin remodeling pathways have been suggested to be involved in CS tumorigenesis (**Supplementary Table S1**)  Curated list of chromatin remodeling genes  Click here for additional data file
Genes (88): ACTB, ACTL6A, ACTL6B, AEBP2, ARID1A, ARID1B, ARID2, BAZ1A, BCL11A, BCL11B, BCL7A, BCL7B, BCL7C, BCOR, BMI1, BRD7, BRD9, CBX2, CBX4, CBX6, CBX7, CBX8, DNMT1, DNMT3A, DNMT3B, DNMT3L, DPF1, DPF2, DPF3, EED, EPOP, EZH1, EZH2, INO80, JARID2, KAT6A, KDM2B, KMT2A, KMT2B, KMT2C, KMT2D, KMT2E, KMT5A, KMT5B, KMT5C, LCOR, MTF2, NSD1, NSD2, NSD3, PBRM1, PCGF1, PCGF2, PCGF3, PCGF5, PCGF6, PHC1, PHC2, PHC3, PHF1, PHF10, PHF19, RBBP4, RBBP7, RING1, RNF2, RYBP, SCMH1, SCML1, SCML2, SETD1A, SETD1B, SETD2, SMARCA1, SMARCA2, SMARCA4, SMARCA5, SMARCAD1, SMARCAL1, SMARCB1, SMARCC1, SMARCC2, SMARCD1, SMARCD2, SMARCD3, SMARCE1, SS18, SUZ12

Column: crc-22-0520-s01.xlsx-CRG_curated_gene_list-Unnamed_1
Genes (86): ACTB, ACTL6A, ACTL6B, AEBP2, ARID1A, ARID1B, ARID2, BAZ1A, BCL11A, BCL11B, BCL7A, BCL7B, BCL7C, BCOR, BMI1, BRD7, BRD9, CBX2, CBX4, CBX6, CBX7, CBX8, DNMT1, DNMT3A, DNMT3B, DNMT3L, DPF1, DPF2, DPF3, EED, EZH1, EZH2, INO80, JARID2, KAT6A, KDM2B, KMT2A, KMT2B, KMT2C, KMT2D, KMT2E, KMT5A, KMT5B, KMT5C, LCOR, MTF2, NSD1, NSD2, NSD3, PBRM1, PCGF1, PCGF3, PCGF5, PCGF6, PHC1, PHC2, PHC3, PHF1, PHF10, PHF19, RBBP4, RBBP7, RING1, RNF2, RYBP, SCMH1, SCML1, SCML2, SETD1A, SETD1B, SETD2, SMARCA1, SMARCA2, SMARCA4, SMARCA5, SMARCAD1, SMARCAL1, SMARCB1, SMARCC1, SMARCC2, SMARCD1, SMARCD2, SMARCD3, SMARCE1, SS18, SUZ12

Column: crc-22-0520-s01.xlsx-CRG_curated_gene_list-Unnamed_2
Genes (31): ACTL6A, ACTL6B, ARID1B, ARID2, BCL7A, DPF2, DPF3, EPOP, KMT5A, KMT5B, KMT5C, LCOR, NSD2, NSD3, PBRM1, PCGF1, PCGF6, PHC1, PHC3, PHF10, RBBP7, RING1, RNF2, SMARCA2, SMARCA4, SMARCC1, SMARCC2, SMARCD1, SMARCD2, SMARCD3, SMARCE1

Column: crc-22-0520-s01.xlsx-CRG_curated_gene_list-Unnamed_4
Genes (6): CAMKMT, DNMT1, INO80, PRC1, SET, SLC17A5

Column: crc-22-0520-s02.xlsx-DE_genes_UP_in_carcinoma-Unnamed_0
Caption: genes in C tissue (compared with S/U), associated to epithelial phenotype-related pathways (Fig. 3A; **Supplementary Table S2**)  List of differentially expressed genes (paired analysis of 5 selected tumors)  Click here for additional data file
Genes (275): ABHD11, ADARB2, ADGRG1, ALPG, ALPL, ANKRD65, AOC1, APOA1, AQP12A, AQP2, AQP5, ARX, ASIC2, ASRGL1, AVPR1B, BEND7, BIK, BOK, BPIFB3, BST2, C2CD4C, C9orf152, CABCOCO1, CADM3, CAPN13, CAPN9, CAPS, CARTPT, CCDC106, CCL21, CCN6, CCNA1, CD22, CDC20B, CDH12, CEACAM5, CFAP46, CFAP65, CFC1, CHGA, CHMP4C, CHP2, CIMIP1, CIMIP2B, CISH, CITED4, CKMT1A, CKMT1B, CLDN3, CLIC3, CLIC6, CLPS, CLPSL1, CLVS1, CMTM7, CNDP2, CNFN, COX6B2, CRACR2B, CREB3L4, CRIP1, CRIP2, CRYGB, CRYGC, CRYGN, CSF3, CST1, CTNND2, CXCL17, CXCL3, CXCL6, CYP26A1, DACT2, DEFB1, DEGS2, DGLUCY, DNAJC22, DTX1, DUOX1, DYDC2, DYNLRB2, EBP, ELAPOR1, ELMO3, EPHA10, EPN3, EPS8L1, ERN2, ESPN, ESR1, ETV4, FAAH2, FAIM2, FAM181A, FAM216B, FAM3B, FOLR1, FOXA3, FUT2, FXYD3, GABRG1, GDF5, GJB1, GOLT1A, GSTA1, GSTA2, H2AC25, HAPSTR2, HGD, HID1, HMGCS2, HOXD1, HP, HPN, HSBP1L1, HSD11B2, HSD17B3, HSH2D, HTR1E, IFI27, IFT70A, IFT70B, IQSEC3, ITLN1, KCNA5, KCNV1, KIF5A, KLHDC7A, KLHDC9, KLK11, KLK6, KLK8, KRTCAP3, LAMA1, LARGE2, LCN12, LCN2, LDLRAD1, LEFTY1, LGSN, LHFPL7, LRG1, LRP2, LRRC26, LYPD2, M1AP, MAG, MDK, MISP, MMEL1, MROH2A, MROH6, MSX1, MUC1, MUC13, MUC2, MUC5AC, MUC5B, MUC6, MYH14, NCMAP, NEIL1, NHERF1, NKX2-1, NOXA1, NPAS3, NPFFR1, NPTXR, NR2F6, NXNL2, ORM2, OSGIN1, OTOS, OVOL2, PAEP, PAGE4, PARD6A, PCP2, PCSK1N, PDLIM1, PDYN, PDZK1IP1, PGR, PHYHD1, PIGR, PIM3, PLEKHS1, PLLP, PNOC, PNP, PODXL, PPP1R14D, PPP1R1B, PRR15, PRSS16, PRSS22, PRSS33, PSCA, REC8, REEP6, RIPK3, RNF183, RPL29, SACK1E, SCGB1D2, SCGB2A1, SCGB3A1, SCNN1A, SEC14L6, SERPINA1, SERPINA5, SFTA2, SFTPB, SIGIRR, SIGLEC15, SLC18A3, SLC27A2, SLC47A1, SLC52A3, SLC7A4, SLCO1A2, SLPI, SMIM1, SMIM22, SNCB, SNTN, SOX17, SPACA4, SPATA31C2, SPDEF, SPINK4, SPINT2, SRARP, SRD5A3, SREBF1, SST, ST6GALNAC1, STAP2, STARD10, STMN2, SULT1A2, SV2C, SYNE4, SYTL1, TCF21, TESMIN, TFF2, TFF3, TGM1, TJP3, TLCD1, TM7SF2, TMC4, TMEM125, TMEM139, TMEM184A, TMEM238, TMEM61, TMPRSS3, TNF, TNFSF14, TRPM5, TSTD1, TTC39A, UGT8, UPK1B, VWA1, WDR86, WDR93, WFDC2, WNT4, ZBTB42, ZNF467, ZNF676, ZNF727

Column: crc-22-0520-s02.xlsx-DE_genes_UP_in_sarcoma-Supplementary_Table_2_List_of_differentially_expressed_genes_paired_analysis_of_5_selected_tumors
Genes (72): A4GNT, ACKR4, AKAP4, ALPK2, ALX4, ANKRD36C, AOC3, APOL5, ARHGAP24, ATP1A2, BMP2, CCDC88A, CD300E, CD36, CDC7, CDKL5, CLCA4, COL15A1, COL27A1, COL5A3, DGKI, EBF2, EN1, EPHA3, FAT4, FBXO30, GNB3, HOXC10, HOXC11, HOXD13, HS3ST3B1, HS6ST2, INSYN2A, ITGA10, LGI2, LIN7A, LINC02798, LOXL2, LZTS1, MAMDC2, MCAM, MYF5, MYO9A, NIBAN1, NID2, P2RY1, PDE4B, PHLDB2, PITX2, POSTN, PPP1R3C, PTPRD, QKI, RBFOX2, RBM44, RGPD3, RNF217, SACS, SAMD4A, SCML2, SEPTIN11, SH3PXD2A, SHISA3, SPOCD1, SYNE3, TBX15, TIMP3, TMEM132D, TPM1, TRPC6, VASH2, WWC3
